Paper: PMC5760697
Gene lists read by software from the paper's tables and supplementary files (Rummagene). Names were converted to human gene symbols, whatever the organism studied; row order is not kept.

Column: 41598_2017_18530_MOESM2_ESM.xlsx-Table_S1-Gene_names
Caption: Supplementary Dataset 1
Genes (340): ACADM, ACADSB, ACAT1, AFG3L2, ALDOA, ALYREF, ANXA1, AP2A1, AP2A2, AP2B1, AP2M1, AP2S1, APOD, ARG1, ASPH, ASPRV1, ATP5F1A, ATP5F1B, ATP5F1C, ATP5F1D, ATP5ME, ATP5PB, ATP5PD, ATP5PO, AZGP1, BASP1, BLMH, C1QBP, CALML3, CALML5, CASP14, CAT, CAVIN3, CCT8, CDSN, CKAP4, CKB, CLPB, CLU, CNP, COX6C, CST6, CSTA, CTSB, CTSD, CYC1, DAP3, DCD, DDX1, DDX5, DHRS2, DHX30, DHX9, DNAJA1, DNAJA2, DNAJA3, DNAJB11, DNAJC19, DSC1, DSC3, DSG1, DSP, DYNLL1, ECM1, EEF1D, EEF1G, EEF2, EIF2S1, EIF3E, EIF3F, EIF3I, EIF3K, EIF3L, ENO1, EPPK1, ERH, EWSR1, FABP5, FARSA, FAU, FGA, FGB, FGG, FKBP11, FLNA, FLNC, FN1, FUS, FXR1, GAPDH, GGCT, GGH, GRN, GRSF1, GSDMA, GSTP1, H1-0, H1-2, H1-3, H1-5, H4C1, HADHA, HADHB, HAL, HIGD1A, HMGA1, HNRNPA2B1, HNRNPA3, HNRNPC, HNRNPD, HNRNPK, HNRNPM, HNRNPR, HNRNPU, HSD17B10, HSD17B4, HSP90AA1, HSP90AB1, HSP90B1, HSPA5, HSPA8, HSPA9, HSPB1, HSPD1, HSPE1, IKBIP, ILF2, IQGAP1, JUP, KPLCE, KPNB1, KPRP, KRAS, KRTAP24-1, KRTAP3-3, LACTB, LANCL1, LAP3, LDHA, LDHB, LGALS3, LGALS7, LMNA, LPXN, LRPPRC, LRRC15, LRRC59, LYG2, LYPD3, LYZ, MAGT1, MIF, MOGS, MRPL11, MRPL12, MRPL13, MRPL14, MRPL16, MRPL19, MRPL27, MRPL39, MRPL4, MRPL41, MRPL43, MRPS18B, MRPS2, MRPS22, MRPS23, MRPS26, MRPS27, MRPS28, MRPS34, MRPS35, MRPS6, MRPS7, MTDH, MVP, MYH10, MYH9, MYL6, NAA50, NACA, NCCRP1, NIPSNAP1, NIPSNAP2, NPM1, NUCLEOLIN, NUDT21, PA2G4, PABPC1, PAICS, PCMT1, PFN1, PGAM5, PHB1, PHB2, PIP, PKM, PKP1, POF1B, PPIA, PPIB, PRDX1, PRDX2, PTBP1, PTDSS1, RAC1, RAN, RARS1, RCC2, RCN2, RPL10A, RPL11, RPL12, RPL13, RPL14, RPL15, RPL18, RPL18A, RPL19, RPL21, RPL23, RPL23A, RPL24, RPL27, RPL27A, RPL28, RPL29, RPL3, RPL30, RPL31, RPL32, RPL34, RPL35, RPL35A, RPL36, RPL37A, RPL4, RPL5, RPL6, RPL7, RPL7A, RPL8, RPL9, RPLP1, RPLP2, RPN1, RPS11, RPS12, RPS13, RPS14, RPS15, RPS15A, RPS17, RPS18, RPS19, RPS2, RPS20, RPS23, RPS24, RPS25, RPS28, RPS3, RPS3A, RPS4X, RPS5, RPS6, RPS7, RPS8, RPS9, RPSA, RRBP1, RTCB, RTRAF, RUVBL2, S100A14, S100A7, S100A8, S100A9, SBSN, SDF2L1, SDHA, SDHB, SEC61B, SEC62, SERBP1, SERPINB12, SFN, SHMT2, SLC25A1, SLC25A11, SLC25A3, SLC25A5, SLC25A6, SLIRP, SNRNP70, SNRPA, SNRPD1, SNRPD2, SNRPD3, SNRPE, SNRPF, SRP14, SRP9, SRSF1, SRSF3, SRSF7, SSBP1, SSR1, SSR4, SUB1, SYNCRIP, TAGLN2, TECR, TF, TFAM, TGM1, TGM3, TOMM20, TOMM70, TPI1, TSLIG3A, TUFM, TXN, TXNRD1, U2AF1, U2AF2, UBAP2L, UCHL1, UQCRC2, UQCRH, UQCRQ, VDAC2, VIM, VSIG8, XRCC6, YBX1, YWHAE, YWHAZ, ZYX
